Paper: PMC10511822
Source: Rummagene, which extracts columns of genes from supplementary tables. Genes are given as human symbols even where the study used another organism, and not in the table's order.

Column: LSA-2023-02003_TableS5.xlsx-Sheet1-window_gene_name
Genes (284): KLRD1, PAM, CHRM1, MAP3K4, ADIPOQ, ANLN, CLVS1, LY6G6F, KLRC4-KLRK1, HGD, PTPN3, UBAC2, IL17A, OXER1, EEIG1, ROBO1, CCL20, PKIA, SPIDR, ABLIM2, TMC5, AMER2, CHST5, MOBP, PILRB, GNAS, CYTIP, GYPA, MYOM1, PRKCZ, CASQ1, MYF6, PLCH2, APC2, BTNL8, NXPH1, ITLN1, SULT1C2, ARRB2, SHANK2, NAT16, ARNT2, NEB, ARHGEF10L, MAG, SI, TPST2, PCNT, AKAP6, CACNA1A, TENM2, SPDEF, OXTR, PARP12, ERMN, BCAS1, MYL11, PGM1, ICOS, SLC9A4, RBP2, SLC30A8, CAPN8, CTRL, SLC4A1, LYPD8, MTUS1, TMTC4, MYH6, IL19, LIMS1, SIGLEC5, HOXB13, GCK, GALNT5, CACNG3, SFTPB, LRRC19, LARGE2, TXK, IDI2, CFAP61, GP5, PIP4K2A, TMEM40, NRXN3, APOBEC3A, CLEC12A, MSRA, MYOG, TFF2, LRRC38, FFAR2, PREX1, MOG, MYT1, TP63, PAM16, SLC25A44, SFTPA2, ADTRP, NR2E1, ESM1, ANGPT1, FANK1, ART1, CTSE, CACNG1, PRKAG3, ST18, TRA, RUNX2, RNASE7, MYOT, CAMK2A, GSG1L, PICK1, SEC14L5, NSG2, PTPRE, NCAN, CSF3R, LAD1, SLC24A2, PDE4A, REG1B, SCRT1, STIMATE-MUSTN1, GIMAP4, TNFSF18, TNNI3, MYLK2, SLC32A1, NKX2-5, PLPPR1, CTRB2, PLIN1, MYL1, KCNK2, UCP3, CD300E, DLX1, TPSAB1, GP6, CNTN2, CNDP1, CLVS2, CACNA1S, MYOZ3, ITGA8, SPATA13, PNLIPRP1, CD300LB, ELN, EPHA10, SALL2, CELA3B, FFAR1, SLC5A11, PAX5, NFASC, TIAM2, NEBL, MBP, SOX1, CAPN9, SV2A, FRYL, GP2, INAVA, SERPINB7, CLCN1, ERFE, MARCHF8, TSPO2, SCN1A, PMP2, MYL4, SACK1A, CXCR2, ANK3, PPP2R2B, MSS51, PPDPFL, G6PC2, BTNL3, SLITRK1, ASB5, LIPH, LRRC30, AVPR1A, AHSP, FHDC1, SLCO1A2, MYLK3, TNFRSF4, LSMEM1, CTRB1, PEX5L, TCL1A, ARHGAP15, FHIT, EPHB1, TNNT1, RBPJL, SH3RF2, CNTN4, TFF1, TARP, CAPN3, KLHL41, NXPE4, FCGR3B, RAPSN, GZMB, MYCT1, TNNI1, GPR37L1, LVRN, LY6G6D, NHSL3, EPB42, CRB1, OMG, ADGRG1, CNTNAP4, ASB18, PCDH8, FEZ2, MYADML2, CD300C, SRRM4, TRIOBP, LY6H, C10orf90, RAPGEF5, TLR9, HAPLN2, IAPP, PSAPL1, KTN1, TTBK1, CALN1, MYOZ1, TGM1, KLHL40, ANKRD23, CMTM5, FABP2, KLRF1, LIM2, EGF, POU3F2, CLDN18, PGLYRP1, SYCN, SLC5A1, VGLL2, SEPTIN4, CELA3A, CMC1, CRMP1, CYB561A3, KCNA2, CMTM2, POU3F3, ACAN, AKAP7, DOHH, TNNT2, MMP9, MYBPC1, GYPB, SH2D1B, LRRC4C, ABR, MYBPC3, PTF1A, RBMS3, METAP1D, CEL, ANXA10, VEPH1, GPR107
